Paper: PMC5366136
Source: Rummagene, which extracts columns of genes from supplementary tables. Genes are given as human symbols even where the study used another organism, and not in the table's order.

Column: 12864_2017_3622_MOESM1_ESM.docx-0-Additional_file_1_Differentially_expressed_genes_list_in_Holstein_2
Caption: Furthermore, 70 Holstein and **1**  Differentially expressed gene list in Holsteins. (DOCX 23 kb)
Genes (60): CEACAM19, RYR1, HSD17B4, SLC6A11, INHBE, MTFP1, CD3D, HACL1, BDH2, DGAT2, IFI6, UHRF1, ACACA, ABR, SELP, NR1H4, FICD, ARHGEF37, ANXA5, ELOVL6, ODAD2, SLC17A1, TAF6, CYP11A1, MBOAT2, COXFA4L3, CKB, SEMA4G, SLC35A5, SLC20A1, MFSD1, SLC25A34, CHRNE, CR2, OXER1, LAMB3, LYZ, INTS7, BICDL1, FOSL2, EEIG1, ACOT8, FGFR2, SLA, CRYBG2, REC8, PCSK6, RND3, SOCS2, TBC1D8, CTH, NKG7, HCLS1, TMEM98, ALDH18A1, JCAD, MYOM1, CDKL4, MCUB, CYP7A1

Column: 12864_2017_3622_MOESM2_ESM.docx-0-Additional_file_2_Differentially_expressed_genes_list_in_Jersey_2
Caption: were identified by comparing the RFI status directly without accounting for an interaction (Table **2**)  Differentially expressed gene list in Jerseys. (DOCX 17 kb)
Genes (15): MCTP2, ZNF613, GNG10, C19orf81, EXTL2, PKDREJ, GIMAP8, FDXR, CYP3A4, PGBD5, ARMC10, TMEM102, ZNF197, RASEF, GIMAP4
